Paper: PMC8053495
Gene lists read by software from the paper's tables and supplementary files (Rummagene). Names were converted to human gene symbols, whatever the organism studied; row order is not kept.

Column: ijgm-14-1275.nxml--Mutant_Genes
Caption: CREBBP (Figures 1 and 2), MECP2, HCFC1, ATRX, RAB39B, CLCN4, DYRK1A and CASK genes (**Table 2**)  The Gene Variants in 11 Children with Intellectual Developmental DisordersRAB39BATRXCLCN4HCFC1DYRK1ACASKMECP2CREBBP
Genes (8): ATRX, CASK, CLCN4, CREBBP, DYRK1A, HCFC1, MECP2, RAB39B
